Paper: PMC9334221
Source: Rummagene, which extracts columns of genes from supplementary tables. Genes are given as human symbols even where the study used another organism, and not in the table's order.

Column: v1.xml-Table_1-Areas
Genes (6): C2, C3, C4A, C5, C6, C7
